Paper: PMC13107606
Source: Rummagene, which extracts columns of genes from supplementary tables. Genes are given as human symbols even where the study used another organism, and not in the table's order.

Column: 12885_2026_15593_MOESM1_ESM.xls-S4-Unnamed_1
Genes (1638): AADAC, AAGAB, AASDHPPT, ABCB9, ABCC4, ABCD1, ABCD4, ABRAXAS2, ABTB2, ACAN, ACBD4, ACOX3, ACSF2, ACSL3, ACTA2, ACTC1, ACTG2, ACTN1, ACTR3, ACTR5, ACTR6, ACVR1B, ACYP1, ADAM12, ADAMTS1, ADAMTS13, ADAMTS9, ADAMTSL2, ADARB1, ADCY1, ADGRF5, ADGRL4, ADH1B, ADM, ADNP, ADO, ADRA2A, ADRB2, AGA, AGRP, AGTR1, AHCYL1, AHI1, AHR, AIFM1, AIMP1, AIMP2, AK2, AKIRIN2, ALDH18A1, ALDOC, ALG3, ALK, ALLC, AMBRA1, AMD1, AMIGO2, AMPD2, ANGPTL2, ANGPTL7, ANKFY1, ANKHD1, ANKLE2, ANKRD11, ANKRD17, ANP32A, ANP32E, ANPEP, ANXA4, AP2B1, AP2M1, AP3S1, APBB1IP, APC, APEX2, APH1A, APIP, APLNR, APOA1, APOBEC3G, APOL3, APOLD1, APPBP2, AQP1, AQP3, AQP7, ARAP1, ARAP2, ARC, AREL1, ARFGAP3, ARFGEF1, ARHGAP28, ARHGEF10, ARHGEF10L, ARHGEF15, ARHGEF9, ARID3B, ARID5A, ARIH1, ARL4C, ARL6IP5, ARMCX1, ARMCX3, ARNT, ARPIN, ARSA, ARVCF, ASCC1, ASIC3, ASIP, ASMTL, ASNS, ASPN, ASXL3, ATF3, ATF4, ATG101, ATG4B, ATOX1, ATP1A2, ATP1A3, ATP1B2, ATP2A3, ATP2B2, ATP5F1A, ATP5F1B, ATP5ME, ATP6AP1, ATP6V1A, ATP6V1D, ATP6V1G2, ATP9A, ATP9B, ATXN7, ATXN7L1, ATXN7L3B, AUH, B4GALT2, BAALC, BACE1, BACH1, BAG3, BANP, BBIP1, BCAP31, BCL11A, BCL2A1, BECN1, BEGAIN, BEX1, BHLHE40, BICD2, BIK, BIN1, BLTP3B, BMP1, BMP5, BMPR1B, BMPR2, BPI, BRD3, BRPF1, BSDC1, BTAF1, BTBD3, BTG1, BTG2, BTN3A2, BTNL3, BUB1B, BZW1, C1D, C1orf56, C2CD2, C5AR1, C6orf62, CA2, CA8, CA9, CAAP1, CABP1, CACNB4, CAD, CADM3, CADPS, CALCOCO1, CAMTA1, CAMTA2, CAND2, CAPN6, CAPNS1, CASC3, CASK, CASKIN2, CASP10, CASP6, CASP8, CASP8AP2, CASP9, CASQ2, CCDC85C, CCDC91, CCL14, CCL18, CCL19, CCL2, CCL5, CCL8, CCN1, CCN5, CCNF, CCNH, CCNK, CCNL1, CCR7, CCRL2, CCT6A, CCT6B, CD101, CD180, CD19, CD1E, CD209, CD247, CD33, CD34, CD48, CD55, CD63, CD68, CD69, CD70, CD83, CD8A, CD8B, CDC37, CDC42EP3, CDC5L, CDH2, CDH3, CDH7, CDK18, CDKN3, CDON, CEBPA, CENPN, CEP112, CEP250, CEP57, CEP63, CFH, CFP, CFTR, CGRRF1, CH25H, CHCHD3, CHD3, CHD5, CHGB, CHN2, CHORDC1, CHP1, CHRD, CHRNA6, CHRNA7, CHRNB2, CHSY1, CIAO1, CIAPIN1, CKAP4, CKAP5, CLASP1, CLCN3, CLCN7, CLDN10, CLDN22, CLDN5, CLIC3, CLIP4, CLK2, CLMN, CLN5, CMC2, CMC4, CNDP2, CNN1, CNN2, CNNM3, CNOT4, CNOT6, CNTN1, COL10A1, COL11A1, COL14A1, COL18A1, COL2A1, COL4A1, COL4A2, COL4A3, COL4A4, COMMD9, COPS7B, COQ3, COQ8B, COQ9, CPLANE2, CPM, CPN2, CRABP2, CREM, CRIPT, CRTAC1, CRY1, CRY2, CRYAB, CRYZ, CS, CSF3, CSGALNACT2, CSNK2A1, CSPG5, CSRNP3, CSRP1, CSRP2, CST4, CTBP1, CTDSP1, CTDSPL, CTF1, CTNNB1, CTNND2, CTRC, CTSA, CUL5, CUTA, CUTC, CXCL2, CXXC4, CYB5B, CYCS, CYFIP2, CYP17A1, CYP26B1, CYP2D6, CYP2J2, CYP46A1, CYP4B1, CYP4F12, CYREN, DAAM2, DAO, DAXX, DBT, DCAF6, DCAF7, DCHS2, DCLRE1A, DCN, DCTN4, DDB1, DDIT3, DDIT4, DDN, DDR1, DDX1, DDX19A, DDX39B, DDX3X, DDX54, DDX60, DECR2, DEFA1, DELE1, DENND5A, DEPP1, DERA, DES, DESI1, DGKI, DHCR24, DIO3, DLC1, DLG5, DLL3, DNAAF5, DNAJA1, DNAJB1, DNAJC10, DNAJC3, DNAJC6, DNAL4, DNM1, DNM1L, DNM3, DNTTIP2, DOCK3, DOK2, DOLK, DPF2, DPH1, DPP4, DPP6, DPT, DR1, DROSHA, DSCAM, DSTN, DUS2, DUSP1, DUSP12, DUSP2, DUSP26, DUSP5, DUSP6, DYNC1LI1, DYNLL1, DYRK2, EAF2, ECEL1, EDEM3, EDF1, EDN1, EDNRB, EEF1G, EEF2, EFNB1, EGFL7, EGLN1, EGLN3, EGR2, EGR3, EHBP1, EHD3, EI24, EID1, EIF1, EIF1B, EIF3B, EIF3I, EIF3J, EIF4B, EIF5B, ELAVL4, ELMO2, EMCN, EML4, EMP2, EMX2, ENC1, ENOPH1, ENPP2, ENTPD5, ENTR1, ENTREP2, EOLA1, EOLA2, EP400, EPB41L2, EPB41L4B, EPHA4, EPHX1, EPS8, ERG, ERI2, ERLIN2, ERMP1, ERO1A, ESR1, ETF1, ETNK2, ETV5, EVC, F13A1, F2R, FABP4, FADS1, FAF2, FAIM2, FAM117A, FAM120A, FAM193B, FAM20B, FAM50B, FAM53B, FAM53C, FBP2, FBXO2, FBXO3, FCER1A, FCF1, FCGR2B, FCGR3B, FCGRT, FCMR, FECH, FEZ1, FGD6, FGF1, FGF13, FGF5, FGFBP1, FHL2, FHL5, FIG4, FILIP1L, FKBP15, FLI1, FLNB, FLRT3, FMO2, FN3KRP, FNDC3A, FOSB, FOSL1, FOXA2, FOXD2, FOXF2, FOXG1, FOXN1, FPGT, FRAT2, FRG1, FRMD4A, FRY, FRYL, FSTL4, FTSJ1, FURIN, FUT5, FXR1, FYCO1, FZD1, FZD10, G0S2, GAB1, GABBR2, GABRA1, GABRQ, GADD45A, GADD45B, GAL3ST4, GALNT4, GALNT7, GALT, GANAB, GATAD2A, GATM, GBP1, GBP2, GCH1, GDF10, GDI2, GEM, GFPT1, GGA3, GHRH, GIMAP6, GJA5, GJB3, GLA, GLB1L2, GLIPR1, GLRX, GM2A, GMNN, GNA13, GNAI1, GOLGA4, GOLGA8G, GOLM1, GPATCH1, GPI, GPR137B, GPR153, GPR183, GPR20, GPRC5A, GRAMD1B, GRIA1, GRM3, GRTP1, GSAP, GSDME, GSTA4, GSTT2, GTF2I, GTF3A, GTF3C1, GTF3C3, GTPBP1, GUCY2F, GULP1, GZMH, H2AP, H6PD, HACD1, HACD3, HADHA, HAS1, HBA1, HBB, HBD, HBG1, HBQ1, HDC, HECA, HEY2, HIGD1B, HILPDA, HINFP, HIP1, HIPK2, HIRIP3, HLA-E, HMCES, HMG20A, HMGB1, HMGCL, HMX1, HNRNPA1, HOMER1, HOMER2, HOOK2, HOXB6, HPS4, HPS6, HRC, HSD11B2, HSD17B12, HSD17B8, HSF2, HSPA4, HSPB1, HSPB8, HSPH1, HTR1B, HTR2A, HYOU1, ICAM1, ICAM2, ICAM4, ICMT, ICOSLG, IDH3A, IDH3B, IER2, IER3, IFIT1, IFITM1, IFRD1, IGF2R, IGK, IGLL5, IK, IKZF1, IL12RB1, IL15RA, IL17RC, IL18R1, IL1B, IL1RN, IL2RG, IL3RA, IL7R, IMP3, INA, INO80D, INPP5A, INPP5E, INSIG1, INTS11, INTS15, IP6K1, IP6K2, IPO8, IQGAP1, IRF1, IRF2, IRF2BP1, IRS2, ISG15, ISG20, ISYNA1, ITGA6, ITIH3, ITPA, ITPKB, ITPKC, ITPR1, IVL, IVNS1ABP, JADE1, JAG2, JHY, JMJD1C, JMJD4, JUNB, KANK1, KANK3, KANSL3, KBTBD4, KCNAB3, KCND1, KCNH2, KCNJ12, KCNJ4, KCNMA1, KCNN3, KCNQ2, KCNS1, KCTD9, KDM1A, KDM4C, KDM6B, KHDRBS3, KHSRP, KIAA0040, KIAA1614, KIF20B, KIF3C, KIF5C, KIFBP, KIFC1, KLC1, KLF11, KLF6, KLHDC4, KLHL2, KLHL23, KLHL9, KLK10, KPNA2, KPNB1, KPTN, L1CAM, LAMA2, LAMA3, LAMP2, LAPTM4A, LARP4B, LCMT2, LDAF1, LDAH, LDHA, LDHC, LDLR, LGI1, LIAS, LIFR, LILRB3, LILRB5, LIMK1, LITAF, LMAN1, LMNB2, LMO3, LMO4, LMTK1, LONRF1, LPCAT4, LPL, LRP2BP, LRRC20, LRRC32, LRRC36, LRRC49, LRRC59, LRRC8D, LRRFIP1, LRRK1, LRTM1, LSM12, LSM6, LTA4H, LUM, LY96, LYST, LYVE1, LZTR1, LZTS3, M6PR, MAB21L2, MACROH2A2, MAFF, MAFG, MAGEF1, MAGEH1, MAGT1, MALL, MAN1A1, MAN1B1, MAP2, MAP3K14, MAP3K8, MAP4K5, MAP7, MAPRE2, MAPT, MARCKSL1, MAST2, MAT2A, MATN4, MAU2, MBOAT7, MBP, MBTPS1, MBTPS2, MCAM, MCF2, MCTP1, MCTS1, ME2, ME3, MED12, MED13L, MED23, MED25, MED27, MED8, MED9, MEGF9, MEN1, MERTK, METTL18, MFAP3L, MFGE8, MGST3, MICA, MICAL2, MID1IP1, MIEF1, MIPEP, MISP, MLEC, MLLT11, MMP14, MMRN2, MNS1, MNX1, MOB1A, MPPED1, MPZL1, MPZL2, MRE11, MRPL2, MRPL33, MRPL49, MRPL57, MRPL9, MRPS18A, MRPS30, MS4A4A, MSRB1, MT3, MTERF4, MTF1, MTHFD2, MTHFR, MTIF2, MTMR4, MTMR6, MTO1, MTOR, MUC5AC, MUTYH, MXD4, MYBL2, MYBPC3, MYH11, MYL9, MYLIP, MYLK, MYO1B, MYO1D, MYO1E, MYO5A, MYO5C, MYO6, MYOF, MYRF, N4BP2L2, NAA40, NAA50, NACA, NAPG, NAV2, NAV3, NBAS, NBN, NCAN, NCBP3, NCOA2, NCOA6, NDEL1, NDRG2, NDRG3, NDRG4, NDUFAF1, NDUFS7, NEFH, NEFM, NEIL1, NEK7, NELL2, NEO1, NFIB, NFIC, NFIL3, NFKB2, NFKBIA, NFRKB, NINL, NIPBL, NLE1, NLGN3, NLK, NLRX1, NMB, NNAT, NNT, NOD2, NOL6, NOS3, NOX5, NPC1, NPEPL1, NPRL2, NPY, NPY4R, NR1H3, NR2C1, NR4A1, NR4A2, NR4A3, NRBP1, NRCAM, NREP, NRIP2, NRSN2, NRXN3, NSD1, NSG1, NSMAF, NSUN5, NSUN6, NT5E, NTAQ1, NTSR1, NUBP1, NUBPL, NUDT15, NUDT18, NUDT3, NUMA1, NUP155, NUP205, NUP37, NUP58, NUP88, NVL, NXF3, NXPH4, NXT1, OAZ3, OBSL1, OGFOD2, OGFR, OMG, OPHN1, ORAI3, ORC2, OSBPL3, OSGEPL1, P2RY14, P3H1, P3H2, P4HB, PAAF1, PABPC3, PABPC4, PADI2, PADI3, PAFAH1B2, PAIP2B, PAK4, PALLD, PAM16, PAQR6, PARP1, PARVA, PAX2, PAX5, PAX7, PCBP2, PCBP3, PCDH9, PCDHGA3, PCDHGC3, PCMT1, PCP4, PCSK5, PCSK7, PCYOX1, PDCD10, PDCL, PDCL3, PDE1A, PDE3A, PDE4B, PDGFD, PDLIM1, PDP1, PDZRN4, PECAM1, PEG3, PELI2, PEX11B, PEX13, PEX16, PEX19, PF4, PFKFB3, PGA5, PGCKA1, PGGT1B, PGPEP1, PGRMC2, PGS1, PHF11, PHF20, PHKG1, PHLDA1, PHYHIP, PI3, PI4K2A, PIGB, PIGG, PIGN, PIH1D1, PIK3CB, PIK3R2, PIK3R5, PIKFYVE, PKIA, PKMYT1, PKP4, PLA1A, PLA2G10, PLA2G12A, PLA2G3, PLA2G4C, PLAGL1, PLAT, PLAU, PLCG2, PLEKHA2, PLEKHA6, PLEKHB1, PLEKHJ1, PLEKHM2, PLEKHO2, PLG, PLIN2, PLK2, PLK3, PLLP, PLN, PLP1, PLPP1, PLSCR1, PLSCR3, PLXNB1, PLXNB2, PLXNB3, PLXNC1, PMEL, PNLIPRP1, PNMA8A, PNP, PNRC1, POF1B, POLE3, POLM, POLR2C, POLR3C, POLR3D, POM121C, POMGNT1, POP5, POPDC2, POU3F1, POU5F1, PPARGC1A, PPAT, PPBP, PPCDC, PPCS, PPFIA2, PPIH, PPL, PPP1CB, PPP1R12B, PPP1R15A, PPP1R16B, PPP4C, PPP4R3A, PPP6C, PPP6R3, PPRC1, PRAMEF11, PRDM1, PREP, PRG2, PRKCB, PRKD1, PRKDC, PRKRA, PROSER1, PRPF8, PRR13, PRR5L, PRRG3, PRSS53, PRUNE2, PSIP1, PSMA7, PSMD1, PSMD12, PTEN, PTGDR, PTGDR2, PTGER1, PTGIS, PTGS2, PTK7, PTP4A3, PTPN12, PTPRB, PTPRF, PTPRK, PTPRU, PXDC1, PYGL, QPRT, QTRT2, RAB11FIP3, RAB11FIP5, RAB17, RAB1B, RAB20, RAB21, RAB23, RAB27A, RAB5B, RAB8A, RABGEF1, RABGGTA, RACK1, RAD21, RAD54L, RAE1, RALBP1, RALGAPB, RAMP3, RAP1GDS1, RAPGEF3, RARRES1, RASGRP2, RASL11B, RASL12, RBM14, RBM15B, RBM28, RBM7, RCAN2, RCC1, RCL1, RDH5, RDH8, RERGL, RETREG3, RETSAT, REV1, RGCC, RGN, RGS1, RGS10, RGS12, RGS16, RGS2, RGS3, RGS4, RGS6, RHBDF1, RHOF, RIC8A, RIC8B, RIMS3, RIPK4, RLIG1, RMC1, RNASEL, RND2, RND3, RNF111, RNF170, RNF208, RNF220, RNH1, RNPEP, ROBO1, ROPN1B, RPA3, RPAP2, RPL10L, RPL21, RPL24, RPL6, RPLP0, RPP38, RPS25, RPS6KA1, RPUSD2, RRAGB, RRAGD, RREB1, RSAD2, RSU1, RTF1, RTN1, RUBCN, RUFY3, RUNDC3A, RUNX1T1, RYK, S100A1, S100A4, S100A8, S100A9, S100B, S100P, S1PR1, SACS, SAMHD1, SAMSN1, SAPCD1, SAR1B, SAV1, SCAMP1, SCAP, SCHIP1, SCML1, SCML2, SCN2A, SCN5A, SCRG1, SDF2, SEC23IP, SEC31A, SEC61A1, SEC62, SEMA3G, SENP2, SENP5, SENP6, SEPHS2, SEPTIN4, SEPTIN6, SERINC1, SERPINA3, SERPINB8, SERPINE1, SERPINE2, SERPINI1, SETD6, SFN, SFXN3, SGCA, SGCG, SGPP1, SH2D4A, SH3BGR, SH3BP2, SH3BP5, SH3PXD2A, SIGLEC1, SIK1, SKP2, SLC12A5, SLC13A4, SLC16A5, SLC1A5, SLC1A6, SLC20A1, SLC20A2, SLC22A17, SLC22A4, SLC22A8, SLC25A38, SLC25A40, SLC2A10, SLC2A11, SLC2A3, SLC34A1, SLC35H1, SLC36A1, SLC43A3, SLC44A1, SLC4A2, SLC50A1, SLC61A1, SLC6A1, SLC6A2, SLC7A2, SLC8A2, SLCO3A1, SLCO4A1, SLCO5A1, SLFN12, SLURP1, SMAD3, SMAD9, SMARCA2, SMARCC1, SMARCC2, SMARCD1, SMARCD3, SMARCE1, SMC3, SMCO4, SMS, SMTN, SNAP25, SNAP91, SNCA, SNCAIP, SNCB, SNRNP27, SNRNP40, SNRNP70, SNRPA1, SNW1, SNX15, SOCS2, SOCS3, SORD, SORT1, SOS2, SOWAHC, SOX17, SOX4, SP110, SPAG7, SPAST, SPATA2, SPECC1L, SPEG, SPG11, SPG7, SPINT1, SPRY1, SPRY2, SPSB1, SPTSSA, SRCAP, SREBF2, SRI, SRP72, SRPRB, SRPX, SRSF9, SSBP2, SSBP3, SSPN, SSR2, SSTR4, STAG2, STAP2, STAT2, STAT3, STAT5B, STC1, STK16, STK17B, STK38, STMN2, STOML1, STRA6, STRADA, STX12, STX1A, STX2, STX7, STXBP3, STYXL1, SUB1, SULT4A1, SUPT3H, SUPV3L1, SV2A, SYN1, SYNCRIP, SYNE3, SYNGR3, SYNJ1, SYNJ2BP, SYT11, SZRD1, TAF1C, TAOK3, TAP1, TARBP1, TARDBP, TBC1D1, TBCC, TBL1X, TBPL1, TBXA2R, TCEAL1, TCF4, TCIRG1, TCL1A, TCP1, TCTN3, TDP2, TEAD3, TEC, TEFM, TENT5C, TFB2M, TFCP2, TG, TGFBR1, TGFBRAP1, TGM1, THAP1, THAP11, THBD, THBS1, THBS3, THEM6, THG1L, THNSL2, THOC1, THOC5, THSD1, TIE1, TIMM10B, TIPARP, TK2, TLK2, TLR4, TM4SF1, TM9SF2, TMED3, TMEM106B, TMEM131L, TMEM140, TMEM151B, TMEM161A, TMEM176B, TMEM184B, TMEM248, TMEM41B, TMEM47, TMEM53, TMEM70, TMEM87A, TMEM94, TMEM97, TMOD3, TMPO, TMUB2, TNC, TNF, TNFAIP3, TNFRSF6B, TNFSF10, TNFSF9, TNK2, TNKS, TNKS2, TNMD, TNN, TNNC1, TNNI3K, TNPO3, TNRC6B, TNS4, TPD52L2, TPM2, TPMT, TPP1, TPPP3, TPST1, TPST2, TRA2A, TRAF3, TRAM2, TRAPPC14, TREM1, TREX1, TREX2, TRIAP1, TRIB1, TRIM13, TRIM15, TRIM2, TRIM28, TRIM33, TRIM9, TRIO, TRMT61B, TRPC3, TRPV1, TRRAP, TSEN2, TSNAX, TSPAN13, TSPAN3, TSPAN31, TTC1, TTC13, TTI2, TTLL12, TUBA4B, TUBA8, TUBB2A, TUFM, TVP23B, TXNDC15, TXNL4A, U2AF2, UBA2, UBA3, UBA5, UBE2D3, UBE2E3, UBE2H, UBE2O, UBE2V2, UBE2Z, UBE3C, UBE4A, UBE4B, UGGT1, UGP2, UIMC1, UNC119, UNC119B, UNC5B, UNG, UQCRB, URB1, URGCP, USP12, USP16, USP21, USP22, USP36, USPL1, UTP25, UVRAG, UXS1, VAMP2, VAMP7, VAPB, VAT1, VEZT, VLDLR, VMP1, VPS11, VPS13B, VPS26C, VPS72, VRK1, VSNL1, VWA1, VWA5A, WDR1, WDR13, WDR37, WDR41, WDR6, WDTC1, WNT1, WNT16, WNT2B, WTAP, WWP1, WWP2, YEATS2, YES1, YJU2B, ZBTB35, ZC2HC1A, ZC3H12A, ZC3H3, ZC4H2, ZCCHC8, ZDHHC13, ZDHHC24, ZDHHC3, ZEB1, ZEB2, ZFAND3, ZFAND5, ZFHX4, ZFP36, ZFP36L2, ZFPM2, ZFR, ZNF10, ZNF124, ZNF174, ZNF195, ZNF212, ZNF248, ZNF3, ZNF331, ZNF335, ZNF410, ZNF423, ZNF43, ZNF532, ZNF573, ZNF606, ZNF629, ZNF668, ZNF671, ZNF672, ZNF74, ZNF835, ZNHIT2, ZSCAN26, ZSCAN31, ZSWIM8
